Source: Rummagene, which extracts columns of genes from supplementary tables. Genes are given as human symbols even where the study used another organism, and not in the table's order.

Genes (6): KRT4, KRT1, KRT7, KRT9, KRT5, KRT3
Column: e-66-00i37.nxml--Atom_K
Caption: Characterization of K—O coordination spheres; the minimal and maximal K—O distances (Å) for the terminal and bridging O atoms (there is only one bridging oxygen in the coordination spheres of K2, K3, and K8)K1K2K3K4K5K6K7K8K9

Paper: PMC2979140
